Paper: PMC9541221
Source: Rummagene, which extracts columns of genes from supplementary tables. Genes are given as human symbols even where the study used another organism, and not in the table's order.

Column: PCMR-35-539-s001.xlsx-Amended_GSEA_lists-REACTOME_G2_M_CHECKPOINTS_AMENDED
Caption: Set Enrichment Analysis (GSEA), filtered to FDR q‐value < 0.05 (full results in Table **S2**)  Table S2  Click here for additional data file
Genes (41): ATM, ATR, ATRIP, CCNB1, CCNB2, CDC25A, CDC25C, CDC45, CDC6, CDC7, CDK1, CDK2, CHEK1, CHEK2, DBF4, HUS1, MCM10, MCM2, MCM3, MCM4, MCM5, MCM6, MCM7, MCM8, ORC1, ORC2, ORC3, ORC4, ORC5, ORC6, RAD1, RAD17, RAD9A, RFC2, RFC3, RFC4, RFC5, RPA1, RPA2, RPA3, WEE1

Column: PCMR-35-539-s001.xlsx-Amended_GSEA_lists-REACTOME_CELL_CYCLE_AMENDED
Caption: Set Enrichment Analysis (GSEA), filtered to FDR q‐value < 0.05 (full results in Table **S2**)  Table S2  Click here for additional data file
Genes (302): ACD, ACTR1A, AKAP9, ALMS1, ANAPC1, ANAPC10, ANAPC11, ANAPC2, ANAPC4, ANAPC5, ANAPC7, ATM, ATR, ATRIP, AURKA, AURKB, BIRC5, BRCA1, BTRC, BUB1, BUB1B, BUB3, CCNA1, CCNA2, CCNB1, CCNB2, CCND1, CCND2, CCND3, CCNE1, CCNE2, CCNH, CDC14A, CDC16, CDC20, CDC23, CDC25A, CDC25B, CDC25C, CDC26, CDC27, CDC45, CDC6, CDC7, CDCA8, CDK1, CDK2, CDK4, CDK5RAP2, CDK6, CDK7, CDKN1A, CDKN1B, CDKN2A, CDKN2B, CDKN2C, CDKN2D, CDT1, CENPA, CENPC, CENPH, CENPI, CENPK, CENPL, CENPM, CENPN, CENPO, CENPP, CENPQ, CENPT, CENPU, CEP135, CEP164, CEP192, CEP250, CEP290, CEP41, CEP43, CEP57, CEP63, CEP70, CEP72, CEP76, CETN2, CHEK1, CHEK2, CKAP5, CKS1B, CLASP1, CLIP1, CNTRL, COP1, CPAP, CSNK1D, CSNK1E, CUL1, DBF4, DCTN1, DCTN2, DCTN3, DHFR, DKC1, DNA2, DSN1, DYNC1H1, DYNC1I2, DYNLL1, DYRK1A, E2F1, E2F2, E2F3, E2F4, E2F5, ERCC6L, FBXO5, FEN1, FKBP6, GINS1, GINS2, GINS4, GMNN, GORASP1, H2AX, H2AZ1, HAUS2, HDAC1, HJURP, HSP90AA1, HSPA2, HUS1, INCENP, ITGB3BP, KIF18A, KIF20A, KIF23, KIF2A, KIF2B, KIF2C, KNTC1, LIG1, LIN37, LIN52, LIN54, LIN9, LMNA, LMNB1, MAD1L1, MAD2L1, MAPRE1, MAX, MCM10, MCM2, MCM3, MCM4, MCM5, MCM6, MCM7, MCM8, MDM2, MIS12, MIS18A, MIS18BP1, MNAT1, MYBL2, MYC, NDC80, NDEL1, NEDD1, NEK2, NHP2, NINL, NPM1, NSL1, NUDC, NUF2, NUMA1, OFD1, OIP5, ORC1, ORC2, ORC3, ORC4, ORC5, ORC6, PAFAH1B1, PCM1, PCNA, PCNT, PKMYT1, PLK1, PLK4, PMF1, POLA1, POLA2, POLD1, POLD2, POLD3, POLD4, POLE, POLE2, POT1, PPP1CC, PPP2CA, PPP2CB, PPP2R1A, PPP2R1B, PPP2R2A, PPP2R3B, PPP2R5A, PPP2R5B, PPP2R5C, PPP2R5D, PPP2R5E, PRIM1, PRIM2, PRKACA, PRKAR2B, PTTG1, RAD1, RAD17, RAD21, RAD9A, RANBP2, RANGAP1, RB1, RBBP4, RBBP7, RBL1, RBL2, RCC2, REC8, RFC2, RFC3, RFC4, RFC5, RPA1, RPA2, RPA3, RPA4, RRM2, RSF1, RUVBL1, RUVBL2, SDCCAG8, SEC13, SGO1, SGO2, SKA1, SKA2, SKP1, SKP2, SMARCA5, SMC1A, SMC1B, SMC3, SPC24, SPC25, SPDL1, SSNA1, STAG1, STAG2, STAG3, SUN2, SYCP1, SYCP2, SYCP3, SYNE1, SYNE2, TAOK1, TERF1, TERF2, TERF2IP, TERT, TEX12, TFDP1, TINF2, TK2, TUBA1A, TUBA4A, TUBB, TUBB4A, TUBB4B, TUBG1, TUBG2, TUBGCP2, TUBGCP3, TUBGCP5, TUBGCP6, TYMS, UBA52, UBE2C, UBE2D1, UBE2E1, UBE2I, WEE1, WRAP53, XPO1, YWHAE, YWHAG, ZW10, ZWILCH, ZWINT

Column: PCMR-35-539-s001.xlsx-Amended_GSEA_lists-REACTOME_S_PHASE_AMENDED
Caption: Set Enrichment Analysis (GSEA), filtered to FDR q‐value < 0.05 (full results in Table **S2**)  Table S2  Click here for additional data file
Genes (61): CCNA1, CCNA2, CCND1, CCNE1, CCNE2, CCNH, CDC25A, CDC25B, CDC45, CDC6, CDK2, CDK4, CDK7, CDKN1A, CDKN1B, CDT1, CKS1B, CUL1, DNA2, FEN1, GINS1, GINS2, GINS4, LIG1, MCM2, MCM3, MCM4, MCM5, MCM6, MCM7, MCM8, MNAT1, ORC1, ORC2, ORC3, ORC4, ORC5, ORC6, PCNA, POLA1, POLA2, POLD1, POLD2, POLD3, POLD4, POLE, POLE2, PRIM1, PRIM2, RB1, RFC2, RFC3, RFC4, RFC5, RPA1, RPA2, RPA3, SKP1, SKP2, UBA52, WEE1

Column: PCMR-35-539-s001.xlsx-Amended_GSEA_lists-REACTOME_G1_S_TRANSITION_AMENDED
Caption: Set Enrichment Analysis (GSEA), filtered to FDR q‐value < 0.05 (full results in Table **S2**)  Table S2  Click here for additional data file
Genes (64): CCNA1, CCNA2, CCNB1, CCNE1, CCNE2, CCNH, CDC25A, CDC45, CDC6, CDC7, CDK1, CDK2, CDK7, CDKN1A, CDKN1B, CDT1, CKS1B, CUL1, DBF4, DHFR, E2F1, FBXO5, MAX, MCM10, MCM2, MCM3, MCM4, MCM5, MCM6, MCM7, MCM8, MNAT1, ORC1, ORC2, ORC3, ORC4, ORC5, ORC6, PCNA, PKMYT1, POLA1, POLA2, POLE, POLE2, PPP2CA, PPP2CB, PPP2R1A, PPP2R1B, PPP2R3B, PRIM1, PRIM2, RB1, RPA1, RPA2, RPA3, RPA4, RRM2, SKP1, SKP2, TFDP1, TK2, TYMS, UBA52, WEE1

Column: PCMR-35-539-s001.xlsx-Amended_GSEA_lists-KEGG_DNA_REPLICATION_AMENDED
Caption: Set Enrichment Analysis (GSEA), filtered to FDR q‐value < 0.05 (full results in Table **S2**)  Table S2  Click here for additional data file
Genes (28): CDC6, CDT1, CUL1, DBF4, DNA2, GINS1, GINS2, GINS3, MCM2, ORC1, ORC2, ORC4, ORC5, ORC6, POLA1, POLA2, POLD3, POLE, POLE2, POLE4, RNASEH1, RNASEH2A, RNASEH2B, RNASEH2C, RPA1, RPA3, RPA4, SSBP1
